Source: Rummagene, which extracts columns of genes from supplementary tables. Genes are given as human symbols even where the study used another organism, and not in the table's order.

Genes (10): SERPINE1, IGFBP3, FSTL3, VEGFA, MVD, MAP4K4, KIAA1217, ITGA5, COL18A1, UPP1
Column: 41416_2020_902_MOESM1_ESM.doc-3-Ga
Caption: dataset from The Cancer Genome Atlas (TCGA, https://www.cancer.gov/about-nci/organization/ccg/research/structural-genomics/tcga),22 as described briefly in Supplementary Table **S1a**  Supplementary Tables

Genes (26): TCF12, SLC25A17, NAAA, SLC30A9, NUP58, CCHCR1, USO1, ELMO2, TOP2B, PKP4, TTC27, USP38, DALRD3, C9orf152, EPB41L4B, DHX8, AGFG1, SUGP1, CCDC174, APOL2, SLC25A4, SDAD1, UGT8, WIZ, CRK, MECOM
Column: 41416_2020_902_MOESM1_ESM.doc-3-Gb

Genes (22): COL1A1, MCAM, IGFBP3, THBS2, SFRP4, MVD, SERPINE1, SNX19, ITGA5, LOXL2, VAT1, COMP, UPP1, CALU, AXL, MAPK1, TAGLN, MPV17L2, FSTL3, THY1, CTHRC1, RARA
Column: 41416_2020_902_MOESM1_ESM.doc-3-Ga_1

Genes (23): CNOT6, FAM241B, ATP23, SFXN1, GLCE, NEO1, CSK, JAGN1, SMIM20, TPD52, CALML4, MINPP1, RNF213, GIPC2, EIF5A, TRAF3, NEDD8, LYSMD1, DCAF10, MECOM, PARM1, GUF1, HDHD5
Column: 41416_2020_902_MOESM1_ESM.doc-3-Gb_1

Genes (7): MVD, SERPINE1, MAP4K4, IGFBP3, FSTL3, COL18A1, VEGFA
Column: 41416_2020_902_MOESM1_ESM.doc-4-Ga

Genes (20): UGT8, WIZ, EPB41L4B, ELMO2, TTC27, CRK, DALRD3, SDAD1, USO1, SLC25A17, AGFG1, SUGP1, DHX8, PKP4, TOP2B, NAAA, CCHCR1, NUP58, SLC30A9, TCF12
Column: 41416_2020_902_MOESM1_ESM.doc-4-Gb

Genes (16): SNX19, AXL, MVD, RARA, FSTL3, VAT1, IGFBP3, COL1A1, THY1, UPP1, LOXL2, ITGA5, CALU, MAPK1, SERPINE1, MCAM
Column: 41416_2020_902_MOESM1_ESM.doc-4-Ga_1

Genes (17): MINPP1, TRAF3, APOL2, TPD52, HDHD5, MECOM, CNOT6, NEO1, CSK, EIF5A, GUF1, GLCE, SFXN1, CALML4, PARM1, DCAF10, SLC25A4
Column: 41416_2020_902_MOESM1_ESM.doc-4-Gb_1

Paper: PMC7403418
